Gene lists read by software from the paper's tables and supplementary files (Rummagene). Names were converted to human gene symbols, whatever the organism studied; row order is not kept.

Genes (11): NOD2 NLRC4 NLRC3 NLRP3 NLRP6 NLRX1 NOD1 NLRP1 AIM2 NLRP12 NLRC5
Column: oncotarget-06-33456.nxml--Unnamed_0
Caption: which contained the most comprehensive colon database as a starting point for our analysis [**1**]  Statistical analysis of NLRs and AIM2 expression in CRCs from different anatomical localizationsFold ChangeNLRX1NLRC3NLRP3NLRP1NLRC4AIM2NLRP12NLRP6NLRC5NOD1NOD2

Paper: PMC4741778
